Paper: PMC12210463
Source: Rummagene, which extracts columns of genes from supplementary tables. Genes are given as human symbols even where the study used another organism, and not in the table's order.

Column: 12876_2025_Article_4031.nxml-Table_2-Genes
Genes (5): CYP2C9, GYS2, RDH16, ADH1C, ADH4

Column: 12876_2025_4031_MOESM3_ESM.xlsx-Sheet1-Unnamed_2
Genes (26): SLC23A2, GALNT7, CFL2, LPIN1, DNAJC5, CAST, KBTBD2, HSD11B1, TPD52, KLC2, ZYG11B, YWHAQ, UBE2E3, DENR, CAND1, CHN2, ALAD, HIBADH, MIP, HNF4A, MYLIP, MGAT4A, ABAT, MYCBP, RASL10B, FAM81A

Column: 12876_2025_4031_MOESM4_ESM.xlsx-Sheet1-Table_S2_The_information_of_24_overlapping_DEGs
Genes (24): BHMT, THRSP, RDH16, CYP3A4, CYP2C9, SAA1, ADH1C, ALDOB, CYP8B1, ADH1B, TTC36, GYS2, PCK1, SLC22A1, GLYAT, CYP2A7, HSD11B1, APOF, SLC10A1, TAT, CYP2A6, ADH4, HP, F9
